Paper: PMC9474725
Gene lists read by software from the paper's tables and supplementary files (Rummagene). Names were converted to human gene symbols, whatever the organism studied; row order is not kept.

Column: v1.xml-Table_1-Gene
Genes (5): CARD9 CHUK IKBKB NOD1 NOD2
